Source: Rummagene, which extracts columns of genes from supplementary tables. Genes are given as human symbols even where the study used another organism, and not in the table's order.

Genes (1506): AARD, AASDHPPT, ABCC5, ABCF2, ABHD14A, ABHD17C, ACAA2, ACCS, ACKR3, ACKR4, ACOT1, ACOT2, ACSL6, ACVRL1, ADAM17, ADAM28, ADAMTS16, ADAMTS20, ADGRE2, ADGRE5, ADO, ADORA2A, ADPGK, ADRA1A, ADRB2, ADSL, AEN, AFF2, AGAP3, AGL, AGO2, AGPAT2, AHCY, AHR, AJM1, AK1, AKAP19, ALDH1B1, ALDH3A2, ALDH4A1, ALG1, ALKBH1, ALX1, AMER1, AMMECR1, AMOT, AMOTL1, AMT, ANKIB1, ANKRD18B, ANKRD36B, ANKRD36C, ANKRD40, ANKS1A, ANKS1B, ANO10, ANTXR2, ANXA6, ANXA7, APMAP, APOBEC3A, APOBEC3H, APOL3, APPL1, APPL2, APRT, ARAF, ARF4, ARFIP1, ARG1, ARHGAP19, ARHGAP31, ARHGAP39, ARHGEF1, ARHGEF10L, ARHGEF11, ARHGEF19, ARHGEF37, ARID1A, ARIH1, ARK2N, ARL2, ARMC7, ARMC8, ARPC1A, ARPC1B, ARRDC1, ARRDC4, ASB16, ASB5, ASB8, ASCL2, ASGR2, ASH1L, ASPM, ATG16L2, ATP1A4, ATP23, ATP2A2, ATP5F1B, ATP5F1E, ATP6V0B, ATP6V0E1, ATP6V1B1, AUP1, AURKAIP1, AZIN2, B2M, B3GAT2, B3GAT3, B3GNT5, B9D1, BACC1, BAHD1, BAMBI, BAZ1B, BBC3, BBOF1, BCCIP, BCL10, BCL2A1, BCL2L12, BCL3, BCL9, BDH2, BDKRB1, BEGAIN, BEST4, BEX3, BHLHA15, BICD2, BICRAL, BLOC1S2, BLOC1S3, BLOC1S6, BMP4, BMP5, BMPR1A, BNIP1, BOK, BORCS8-MEF2B, BRI3, BRME1, BRS3, BTBD1, BTBD3, BTBD8, C10orf88, C11orf42, C14orf132, C14orf180, C19orf84, C1R, C1orf74, C4BPB, C4orf36, C6orf58, C9orf153, CAAP1, CABYR, CACNA2D1, CACNB4, CALCR, CALD1, CAMK2A, CAMSAP1, CAND1, CAPN3, CAPZA1, CARD16, CARD6, CARS1, CASP12, CASP5, CBFA2T2, CBLL2, CC2D2B, CCAR1, CCDC121, CCDC169, CCDC170, CCDC28A, CCDC51, CCL4, CCND1, CCNDBP1, CCNE1, CCNY, CCR10, CD14, CD163, CD302, CD38, CD3G, CD48, CD74, CDAN1, CDC42, CDC42BPG, CDCA4, CDIN1, CDK10, CDK17, CDK20, CDK9, CEBPE, CELF1, CELF3, CENATAC, CENPI, CEP250, CEP350, CEP68, CEP70, CEP76, CFAP184, CFAP20, CFAP298, CFHR1, CFL1, CHAF1B, CHID1, CHMP1A, CHMP3, CHMP4C, CHN1, CHRNB4, CHTF18, CIAO2A, CIMAP3, CIPC, CISD2, CLCA4, CLCN3, CLDN34, CLEC12A, CLEC7A, CLK2, CMA1, CMTM7, CNKSR3, CNMD, COA4, COIL, COL11A1, COL24A1, COL27A1, COL4A1, COL4A2, COL4A6, COL5A2, COL6A3, COL9A3, COMMD5, COMMD6, COMTD1, COPS7A, CORO7, COX20, COX7A1, COXFA4L2, CPN2, CRAT, CREB1, CREBRF, CRPPA, CSF2, CSF3R, CSNK1G2, CSNK2A1, CSPP1, CST3, CST7, CT45A1, CTAGE15, CTIF, CTLA4, CTR9, CTSC, CTSG, CTSO, CTSS, CXCL1, CYB561D2, CYCS, CYP19A1, CYS1, DAAM1, DAB2, DAGLA, DBF4B, DCHS1, DCN, DCST2, DDR1, DDX20, DDX6, DEF8, DENND2D, DEPDC1, DEPDC1B, DEPP1, DERL3, DHCR24, DHFR, DHRS3, DHX37, DIAPH1, DIAPH2, DICER1, DIP2A, DKK1, DLD, DLG4, DMAC2L, DMAP1, DMD, DMGDH, DMTN, DNAAF5, DNAH2, DNAJC13, DNAJC18, DOCK2, DOK1, DOLK, DPCD, DPF3, DPH5, DPM2, DPP7, DRD2, DROSHA, DST, DUS2, DUSP2, DUSP3, DUSP8, DYM, DYNLRB1, DYRK1A, DYSF, E2F5, E2F6, EAF2, EBP, EBPL, ECH1, ECHDC2, ECHDC3, EDNRA, EEF2K, EFHD2, EFNA4, EGR2, EIF1B, EIF2B3, EIF2S1, EIF2S3B, EIF3H, EIF3L, EIF4G1, ELF2, ELL3, ELMO3, ELOVL2, ELP1, EMB, EMC2, EMC7, EMILIN1, EN1, ENAM, ENOX1, ENTR1, EPB41, EPB42, EPHA3, EPS8L1, ERCC2, ERG, ERG28, ERLIN1, ERMN, ERO1A, ERP29, ERVH48-1, ERVW-1, ETFBKMT, ETV5, EVA1C, EXO1, EXOC1, EXOSC4, EXOSC6, EZH1, F11, FADS1, FAF2, FAM107B, FAM161A, FAM171A1, FAM185A, FAM217B, FAM234B, FAN1, FANCE, FARS2, FBXL19, FBXL22, FBXL5, FBXO11, FBXO6, FBXW10B, FCER1G, FCGRT, FCHO1, FDXACB1, FERMT2, FGD2, FGD3, FGD5, FHL1, FIGNL1, FKBP10, FKBP11, FKBP2, FLCN, FMNL2, FNBP1, FNDC1, FNDC3A, FNDC8, FNDC9, FOSL1, FOXA3, FOXI3, FOXK1, FPGT, FPR2, FPR3, FREM2, FRY, FSTL3, FTL, FUBP1, FUCA2, FUZ, FXN, G3BP1, G6PC3, G6PD, GAA, GABRA2, GADL1, GALNT10, GALNT15, GALNT17, GATA4, GATAD2B, GATC, GBA1, GBA2, GBGT1, GBP4, GCSH, GDF7, GEM, GFM1, GINS1, GINS2, GINS4, GIPC2, GIPC3, GJA3, GLOD4, GMCL1, GMEB1, GNG12, GNG7, GNGT1, GNLY, GOLGA4, GOLGA8H, GON4L, GOT1, GPAT4, GPN1, GPNMB, GPR107, GPR132, GPR17, GPRC5A, GPSM1, GPT2, GRAMD1B, GRB14, GREM2, GRIK5, GRIN3B, GSN, GSTO1, GTF2IRD2, GTF3C3, GUCY1A1, GUK1, GVQW3, GXYLT2, GYG1, GYPC, H2AC16, H2BC1, H2BC13, H2BC17, H4C1, H4C3, H6PD, HACD3, HAPLN2, HDAC6, HDLBP, HERC2, HERC5, HGS, HHIPL1, HIC1, HINT3, HIPK3, HIRIP3, HJURP, HK2, HLA-DRB5, HLA-F, HMG20A, HMG20B, HMGA1, HNRNPA1, HNRNPLL, HNRNPR, HNRNPUL2, HOPX, HOXB13, HOXB7, HPS1, HS3ST2, HS3ST3B1, HSD17B10, HSF2, HSF4, HSP90AB1, HSPA2, HSPB8, HTR5A, ICAM3, ICE1, ICOSLG, IFI27, IFNG, IFNL4, IGF2BP1, IGF2BP2, IGFBP2, IGIP, IL12A, IL17B, IL1RAPL2, IL20, IL22RA1, IL2RG, IL37, IL5, IL6R, IL9R, INHBA, INHBC, INO80B, INSL3, INSL5, INTS13, INTS7, INTU, IQCF2, IQCJ, IQGAP3, IQSEC3, IRAK3, IRF1, ISCA1, ISCU, ISOC1, ITGA11, ITGA9, ITGB1, ITGBL1, ITPA, ITPR1, IZUMO2, JADE3, JAG1, JARID2, JPT1, JUND, KANK4, KARS1, KAT6A, KAT6B, KCMF1, KCNA4, KCND3, KCNG2, KCNH2, KCNJ3, KCNK13, KCNK18, KCNMB2, KCTD18, KCTD19, KDM1A, KDM3A, KDM3B, KDM5A, KDM8, KHDC4, KIAA0319L, KIAA1191, KIAA1549L, KIAA1958, KIDINS220, KIF23, KIF24, KIFC1, KLC4, KLF11, KLF17, KLF8, KLHL10, KLHL12, KLHL20, KLHL4, KLHL42, KLRC4, KMT2A, KNOP1, KPNA6, KRABD2, KRABD4, KTN1, KYNU, L2HGDH, LACRT, LAMB1, LAMTOR2, LAMTOR4, LARP7, LASP1NB, LCN1, LCOR, LDB3, LDHAL6B, LDOC1, LENEP, LETM1, LGALS1, LGALS9, LGI2, LHFPL3, LIG1, LIG3, LILRB2, LINGO1, LINGO3, LIPI, LLGL2, LLPH, LMBR1, LMO3, LRCH1, LRP12, LRP5, LRP6, LRRC59, LRRC70, LRRC8A, LSM14A, LSMEM2, LTBP3, LTN1, LY96, LYAR, LYL1, LYLDT1, MACIR, MAGEA11, MAGEB3, MAGEC2, MAGED2, MAGEL2, MAGI1, MAGIX, MAP2K4, MAP3K1, MAP3K2, MAPDA, MAPK13, MAPK4, MAPRE3, MAPT, MARS2, MATK, MBD1, MBIP, MBNL1, MDH1B, ME2, MED1, MED22, MEF2D, MEGF9, METAP1, METAP1D, METTL21C, METTL22, METTL9, MFAP3L, MFSD12, MFSD8, MGME1, MIB2, MIEF2, MIEN1, MIER2, MIER3, MIGA1, MIS18A, MKX, MME, MMP15, MMP17, MMP9, MMUT, MOAP1, MOGS, MORC3, MOS, MOSMO, MPC2, MPST, MRC1, MREG, MRGBP, MRGPRF, MROH2A, MRPL14, MRPL30, MRPL44, MRPL52, MRPS15, MRPS17, MSR1, MT-ND1, MTA3, MTAP, MTCP1, MTDH, MTG1, MTHFD1L, MTMR12, MTMR8, MTNAP1, MTO1, MUS81, MXRA8, MYDGF, MYEF2, MYO18A, MYO7A, MYOCD, MYOM1, MYORG, NAA15, NAA30, NAA38, NAB1, NAE1, NAGS, NARF, NARS2, NAT1, NBEAL1, NBPF4, NBPF9, NBR1, NCAPD2, NCAPH, NCEH1, NCKAP5L, NCKIPSD, NDUFA13, NDUFA2, NDUFB1, NDUFB4, NDUFS1, NECAB1, NEK2, NEK6, NEK7, NELFE, NF2, NFYA, NHLRC2, NIBAN1, NIBAN2, NICN1, NICOL1, NIT1, NKAIN3, NKRF, NKX3-2, NMD3, NMRK1, NOL4L, NOMO3, NOTCH4, NOTO, NPAS2, NPR3, NPW, NPY, NR1I3, NR2C2, NRBF2, NRK, NT5C2, NT5C3A, NTF3, NTMT1, NTN1, NTRK1, NTRK2, NUCLEOLIN, NUDCD1, NUDT1, NUDT5, NUP153, NUP160, NUP42, NUTM2F, NUTM2G, NXNL2, NXPH3, OAF, OAT, OAZ2, OCRL, OGFOD3, OIT3, OPRD1, OPTN, OR10G2, OR2A7, OR7A5, OR9A2, ORAI3, ORMDL3, OTOR, OTUB2, OTX1, OXR1, OXT, P2RY6, P3H4, PABPC1L, PABPC1L2B, PACC1, PAIP2, PAK1IP1, PAQR7, PAQR9, PARD6B, PARL, PARM1, PARN, PARP6, PARP8, PATZ1, PAWR, PAXBP1, PCBP2, PCDHA12, PCDHB2, PCDHGB4, PCM1, PCNT, PCNX2, PCOLCE, PCOLCE2, PDAP1, PDC, PDGFRL, PDK4, PDLIM3, PDLIM5, PDLIM7, PDS5B, PER3, PEX11A, PEX2, PEX39, PEX5L, PFKM, PFKP, PGAP6, PGM5, PGPEP1L, PHC3, PHF14, PHF19, PHF20, PHF3, PHF6, PHF7, PHKG2, PHLDA1, PHTF2, PI4K2A, PI4KA, PIGO, PIGZ, PIK3C2B, PIK3R2, PIK3R4, PITPNM3, PKNOX1, PLA2G2A, PLA2G4C, PLAGL2, PLD1, PLEKHA2, PLEKHH1, PLEKHM1, PLEKHO1, PLEKHO2, PLIN4, PLOD1, PLOD3, PLPPR2, PLSCR5, PLTP, PLXNB3, PLXND1, PNCK, PNKP, PNMA5, PNPO, POFUT1, POGLUT3, POLD3, POLQ, POLR1A, POLR1C, POLR2G, POPDC1, POPDC3, POTEI, POTEJ, POU2AF3, POU4F1, PPAN-P2RY11, PPARG, PPFIA2, PPFIBP1, PPIP5K1, PPM1E, PPM1L, PPP1R1A, PPP1R26, PPP1R9A, PPRC1, PRAC1, PRDM4, PRDM6, PRKAA2, PRKACB, PRKAR1B, PRKCE, PRKD2, PRKDC, PRKG1, PRMT3, PRODH, PROSER2, PROX1, PRPF19, PRPF3, PRR13, PRR19, PRRG3, PRSS38, PRUNE1, PRUNE2, PSAP, PSMB5, PSMC5, PSMC6, PSME2, PTCD3, PTGFRN, PTPA, PTPN13, PTPN2, PTPN22, PTPRA, PTPRB, PUM2, PYCR3, PYM1, PYURF, RAB11FIP5, RAB1A, RAB33B, RAB3GAP2, RAB43, RAB5C, RAB6C, RABEP2, RAD18, RAD50, RAD9B, RAMP1, RANBP3L, RAP2C, RASAL1, RASD1, RBM12B, RBPMS2, RBSN, RBX1, RC3H2, RCAN1, RCBTB1, RCC1, RCN3, RCOR3, RECK, REP15, RFC3, RFC4, RFFL, RGL3, RGP1, RGS2, RGS20, RGS4, RHBDD3, RHBDF2, RHBDL3, RHOB, RHOBTB3, RIMKLB, RIOK3, RLF, RNASEL, RNASET2, RNF112, RNF113A, RNF13, RNF14, RNF182, RNPEP, RPAP1, RPE, RPE65, RPL10L, RPL17, RPL27A, RPL3, RPL31, RPL35, RPL35A, RPL38, RPP40, RPRD1A, RPS16, RPS19, RPS27A, RPS6KA5, RPS8, RRAGB, RRP9, RRS1, RTEL1, RTN4, RTRAF, RUSC2, RYR2, S100A11, S100A9, SAA2, SAAL1, SACK1D, SAMM50, SAP18, SARAF, SATB1, SBF2, SBSPON, SCAF4, SCAMP2, SCIMP, SCN1B, SCN5A, SCN8A, SCO2, SCRN3, SDC3, SDF2, SEC13, SEC23IP, SEC24B, SEC24D, SEC62, SELENOH, SELENOI, SELENOM, SEMA4F, SENP8, SEPHS2, SEPTIN6, SEPTIN9, SERF2, SERP1, SERPINA5, SERPINA6, SERPINB6, SERPINB7, SERPINE1, SESN1, SESTD1, SETBP1, SFMBT2, SGCB, SGPL1, SH2B2, SH3BGR, SH3D19, SH3GL1, SH3TC1, SHANK2, SHISA4, SHLD1, SHMT1, SHMT2, SHQ1, SHROOM3, SINHCAF, SIRAL1, SIRAL2, SKAP2, SLAMF6, SLAMF9, SLC14A1, SLC16A13, SLC17A6, SLC1A5, SLC20A1, SLC23A1, SLC25A10, SLC25A21, SLC25A22, SLC25A23, SLC25A28, SLC25A33, SLC25A35, SLC25A39, SLC25A51, SLC2A3, SLC2A9, SLC32A1, SLC33A2, SLC35A2, SLC35B1, SLC35F6, SLC35G1, SLC38A10, SLC39A2, SLC4A7, SLC52A3, SLC6A15, SLC6A3, SLC7A6OS, SLC8A3, SLITRK1, SLX9, SMARCD1, SMC2, SMC4, SMC5, SMCO4, SMIM14, SMIM3, SNAI1, SND1, SNED1, SNRNP200, SNTA1, SNX30, SOBP, SORCS2, SORT1, SOS1, SOX11, SP8, SPAG1, SPAG7, SPATA18, SPATA2, SPATA20, SPATC1, SPDYE21, SPDYE3, SPDYE6, SPEG, SPG11, SPIB, SPINK9, SPMIP6, SPOP, SPRED1, SQLE, SRCAP, SRPRB, SSB, SSC5D, SSH3, SSR2, ST13, ST14, ST3GAL2, STARD7, STAT2, STEAP1B, STIM1, STK10, STK25, STK35, STMN2, STRADA, STX11, STX2, STX4, STX8, STXBP5L, SUGP2, SUGT1, SUMO1, SUMO2, SUN1, SYCP2L, SYT7, TADA2A, TAF11, TAF1B, TANC2, TAOK1, TARBP1, TARDBP, TAS2R31, TAS2R38, TASOR2, TAX1BP3, TBC1D31, TBX5, TBXAS1, TC2N, TCEAL6, TCEAL9, TCN2, TEAD1, TEDC1, TENT5B, TENT5C, TET3, TEX12, TFAP2A, TFPI, TFRC, TGIF2-RAB5IF, THAP12, THAP4, THEMIS2, THOC3, THSD1, THSD4, THSD7B, THTPA, TIAL1, TICRR, TIFA, TIGD7, TIGIT, TIPARP, TIPE2, TJP2, TLCD3A, TLE4, TLE5, TLE7, TLNRD1, TLR1, TM9SF1, TM9SF2, TMC7, TMED7, TMEM131L, TMEM134, TMEM150A, TMEM167A, TMEM171, TMEM179, TMEM236, TMEM245, TMEM258, TMEM260, TMEM44, TMEM63A, TMEM97, TMSB10, TMSB15B, TMTC3, TNFAIP1, TNIK, TNIP2, TNRC6B, TOM1L1, TOP1MT, TOR2A, TOX, TP53INP2, TP53TG3D, TPBGL, TPGS1, TPSAB1, TRAM1L1, TREM1, TRERF1, TRH, TRIM23, TRIM45, TRIM66, TRIP12, TRIQK, TRMT9B, TRPA1, TRPM7, TSC22D2, TSFM, TSKU, TSLIG3A, TSPAN10, TSPAN17, TSPAN18, TSPAN5, TTC32, TTC38, TTC5, TTC7A, TTC7B, TTLL3, TTPA, TWIST2, TXNRD1, TYW3, UACA, UBE2E3, UBE2W, UBQLNL, UGGT1, UHRF1, ULBP1, ULBP2, ULK3, UNC5CL, UNC79, UNC93B1, UPF3B, USP14, USP19, USP32, USP37, USP43, USP54, USP6NL, UTP11, UTP14A, UTP25, VAMP1, VAMP5, VCAM1, VDR, VLDLR, VNN1, VPS16, VPS37A, VPS4B, VSTM4, VTN, VWF, WBP11, WDR20, WDR43, WDR54, WDR5B, WDR73, WDR83OS, WDR93, WFIKKN2, WRAP53, XKR5, XKR7, XRCC3, YAP1, YIF1A, YIPF3, YKT6, YRDC, YTHDF2, YTHDF3, ZBTB20, ZBTB24, ZBTB26, ZBTB41, ZBTB7B, ZBTB9, ZC2HC1C, ZC3H7A, ZDHHC15, ZDHHC16, ZDHHC24, ZFC3H1, ZFP57, ZFP62, ZFX, ZFYVE19, ZFYVE21, ZFYVE27, ZFYVE9, ZHX1, ZMAT1, ZMAT2, ZMYM5, ZMYM6, ZMYND10, ZMYND15, ZNF135, ZNF138, ZNF142, ZNF148, ZNF155, ZNF160, ZNF184, ZNF207, ZNF235, ZNF239, ZNF253, ZNF254, ZNF260, ZNF267, ZNF280B, ZNF285, ZNF292, ZNF362, ZNF365, ZNF383, ZNF396, ZNF425, ZNF430, ZNF431, ZNF442, ZNF445, ZNF470, ZNF487, ZNF501, ZNF516, ZNF550, ZNF554, ZNF559-ZNF177, ZNF563, ZNF593, ZNF624, ZNF644, ZNF667, ZNF677, ZNF696, ZNF700, ZNF718, ZNF736, ZNF76, ZNF776, ZNF780B, ZNF836, ZNF839, ZNF878, ZNF93, ZPR1, ZSCAN12, ZSCAN9
Column: aging-14-203807-s003.xlsx-Sheet1-Unnamed_1
Caption: m6A modification clusters using the “limma” package and took the intersection (Figure 5A and **Supplementary Table 4**)

Genes (1597): A2M, AAMDC, AARS1, ABCA3, ABCB5, ABCD4, ABCF3, ABHD12B, ABHD17C, ABTB1, ACP1, ACTA1, ACTG2, ACTN1, ACTR1A, ACVR1B, ADAT1, ADCK1, ADGRD1, ADGRE5, ADGRL4, ADH5, ADNP, AFF3, AFG1L, AGBL5, AGFG2, AGO4, AGPAT5, AGXT, AHNAK2, AHSA1, AIDA, AIF1, AIM2, AIMP2, AK4, AKAP17A, AKAP8, AKR1C1, AKR7A2, ALDH16A1, ALDH1A3, ALDH3A1, ALG1, ALG13, ALG14, ALG5, ALG6, ALOX5AP, ALYREF, AMN1, ANAPC13, ANGPTL4, ANKRD29, ANKRD36B, ANKRD52, ANO6, ANO9, ANPEP, ANXA11, ANXA13, AP2A2, AP5M1, AP5Z1, APEX2, APH1A, APOBEC3D, ARF1, ARFGAP1, ARFGEF2, ARHGAP32, ARHGAP5, ARHGEF26, ARHGEF9, ARID3B, ARID4B, ARIH1, ARK2C, ARL15, ARL6, ARMC10, ARMC5, ARMC6, ARMCX4, ARPC1A, ARPC1B, ARRB2, ARSL, ARTN, ASAP2, ASB7, ASGR1, ASPRV1, ATAD3A, ATG13, ATOX1, ATP11C, ATP5MC3, ATP5MF, ATP6V1G1, ATP6V1G2, ATP6V1H, ATP7A, ATP8B2, ATXN2L, ATXN7L1, AUNIP, AXIN2, AZI2, B3GALNT2, B3GALT1, B3GAT3, B3GNT3, B3GNT7, BABAM1, BAHCC1, BAP1, BBS7, BCAT1, BCL9L, BCLAF3, BCOR, BEND5, BEX3, BFSP1, BIRC6, BLOC1S3, BLTP3A, BLVRB, BMPR2, BOP1, BORCS7, BPHL, BPTF, BRI3, BRIP1, BSPRY, BSX, BTBD16, BTBD3, BTBD7, BTC, BUB1B, C11orf42, C11orf91, C17orf113, C19orf38, C1QA, C1QC, C1orf174, C1orf94, C20orf144, C9orf153, C9orf72, CA10, CA3, CABCOCO1, CACNA1C, CACNA2D4, CACNB2, CALM2, CALR, CAMK4, CAMKK2, CAND2, CANT1, CAPN7, CAPZA2, CARD6, CARD8, CASC3, CASP12, CASP8, CASR, CASTOR2, CATSPER2, CATSPER3, CAVIN1, CAVIN2, CAVIN3, CBLN3, CBX3, CBX7, CC2D1A, CC2D2A, CCDC107, CCDC125, CCDC15, CCDC171, CCDC18, CCDC183, CCDC69, CCDC77, CCDC81, CCDC85A, CCDC88C, CCL11, CCL13, CCL15, CCL28, CCM2L, CCN1, CCNB1, CCNI, CCP110, CCR10, CCSER2, CCT5, CCT7, CD1D, CD209, CD248, CD2BP2, CD300LG, CD34, CD52, CD53, CD59, CD74, CD8A, CDC23, CDC26, CDCA7, CDH20, CDK10, CDK5R2, CDKN1B, CDKN2A, CDKN2AIP, CDS2, CEBPD, CEBPZ, CELSR3, CEMIP2, CENPP, CEP15, CEP295, CEP350, CEP41, CEP78, CEP97, CERS3, CFAP20, CFAP96, CHD8, CHEK1, CHIC2, CHL1, CHML, CHN1, CHPF2, CHRD, CHST1, CHSY1, CIMAP3, CIROZ, CITED2, CKB, CKLF, CKS1B, CLCN2, CLDN12, CLDN19, CLEC14A, CLIC3, CLIC4, CLIP1, CLNS1A, CLOCK, CLSPN, CLSTN2, CLUL1, CMTM8, CNEP1R1, CNOT6, CNOT9, CNPY3, CNPY4, CNTD1, COA7, COL12A1, COL4A2, COL9A3, COLGALT1, COMMD3-BMI1, COPG1, COPS4, CORO1B, CORO7-PAM16, CORT, COX7B2, CPN2, CPO, CPXM2, CRACDL, CRADD, CREBZF, CREG1, CROCC, CSF1, CSF2RB, CSF3R, CSGALNACT1, CSPG5, CT45A10, CT45A5, CTNS, CTPS2, CTSV, CTSZ, CUEDC2, CUL5, CUL7, CWC22, CXCL3, CXCR3, CYB561D2, CYBA, CYP1B1, CYP51A1, CYTH1, DACT1, DAPK3, DBT, DCUN1D1, DDIAS, DDO, DDX19B, DDX25, DDX54, DEAF1, DEFB131B, DEK, DENND2D, DENND5A, DEPDC1B, DEPDC5, DEPP1, DGKZ, DGLUCY, DGUOK, DHCR7, DHFR, DHRS13, DHRS7, DHX16, DHX29, DHX9, DIAPH2, DIDO1, DIMT1, DIPK1A, DIPK2A, DIS3L, DLG2, DLG3, DLG5, DLK1, DLX1, DLX2, DMRTA2, DNAH14, DNAH2, DNAJB11, DNAJB12, DNAJC15, DNAL4, DNASE1L3, DNHD1, DNMT3A, DPEP3, DPP9, DTD1, DUSP14, DUSP23, DYNC1I2, DYNC2I2, DYNC2LI1, ECM1, ECT2L, EDNRA, EEA1, EEF1A1, EEF2K, EFCAB6, EFNA4, EGF, EGFL7, EGLN1, EID2B, EIF2B5, EIF4E3, EIF4EBP1, EIF5A, EIPR1, ELAC1, ELF2, ELL3, ELOC, ELOVL4, EMP2, ENOX2, ENPEP, ENPP2, ENTPD1, ENTREP3, EOGT, EP300, EPAS1, EPHA3, EPN2, ERAP1, ERBB4, ERBIN, ERFE, ERICH5, ERLIN1, ERMP1, ERV3-1, ESRP1, ESYT2, ETFB, ETFRF1, EXOC1L, EXOC2, EXOC5, EZH2, F11R, F13A1, F2RL1, F5, FAABTP, FABP5, FADD, FAM117B, FAM168A, FAM177B, FAM219B, FANCI, FANCL, FANCM, FAT2, FAU, FAXC, FBXL22, FBXO30, FBXO45, FBXO46, FBXW5, FCAR, FCGBP, FCGR2B, FCRLA, FDCSP, FEM1C, FERMT1, FERMT3, FFAR2, FGF13, FGF19, FHAD1, FHOD1, FHOD3, FIGN, FIP1L1, FITM2, FKBP11, FKBP15, FKBP1C, FKBP3, FKBPL, FKRP, FLNC, FLRT2, FLYWCH2, FMC1, FNDC1, FNDC3A, FNDC4, FNDC9, FOSL1, FOXA2, FOXL1, FPGS, FPGT-TNNI3K, FRMD4A, FRMPD3, FRS2, FRY, FSTL1, FYCO1, GAB1, GAB2, GABARAP, GADD45G, GALK1, GALNT18, GATA3, GATAD2A, GBF1, GBP2, GBP5, GDPD2, GEN1, GET1, GFM1, GIMAP1, GJB2, GJD3, GLB1, GLCE, GLG1, GLIPR2, GLMP, GLOD4, GLRB, GLS, GLT8D2, GLYCTK, GMEB1, GNB2, GNG11, GNG2, GNPDA2, GNPTG, GOLGA8N, GORASP2, GOT1, GOT2, GPAT4, GPATCH2L, GPATCH8, GPN1, GPR161, GPR75-ASB3, GPRC5B, GRAMD1B, GRB2, GRIA3, GRIPAP1, GSTZ1, GTPBP2, GZMB, H2BC12, H2BW2, H4C1, H4C16, HAGH, HAS3, HCN4, HDAC11, HDGFL3, HDIP1, HERC1, HEY2, HFE, HGH1, HGSNAT, HIPK1, HIPK2, HIPK3, HIPK4, HLA-C, HLA-DMA, HLA-G, HMCES, HMGA1, HMGA2, HMGN5, HMGXB4, HMOX2, HNRNPA2B1, HNRNPC, HNRNPH1, HOOK2, HOXB5, HPDL, HPGDS, HPSE, HROB, HS1BP3, HS6ST3, HSD17B6, HSPA5, HSPB6, HSPB7, HSPB8, HTR2A, HUNK, HYAL2, IBSP, IDH3A, IFNA2, IFNAR2, IFT74, IGF2, IGF2BP3, IGIP, IGSF22, IGSF9B, IKZF1, IL10RB, IL15, IL17RE, IL1R1, IL2RA, IL6R, ILF3, ILK, IMMP2L, IMP3, IMPACT, IMPDH1, INAFM1, INAVA, INPP5J, INTS13, INTS3, INTS7, INTS9, IPMK, IPO7, IRAK1BP1, IREB2, ISCA2, ISG20, ITGAV, ITGB2, ITGB5, ITM2A, ITPRIPL2, JADE3, JAG1, JAK3, JKAMP, JMJD1C, JTB, KAZN, KBTBD8, KCMF1, KCNA4, KCNAB2, KCND1, KCNF1, KCNH2, KCNH3, KCNJ10, KCNK15, KCNMB1, KCNMB4, KCNN4, KCTD17, KCTD4, KDELR3, KDM4A, KEAP1, KIAA2013, KIF18A, KIF2A, KIF5B, KIFBP, KIFC1, KLC2, KLF16, KLF17, KLF8, KLHL13, KLHL24, KLHL33, KLHL38, KLRG2, KMO, KMT2A, KMT2C, KMT2D, KNTC1, KPNB1, KRAS, KRIT1, KRT3, KRTAP7-1, LAG3, LAGE3, LAIR1, LAMTOR5, LARP1B, LASP1NB, LBR, LDHA, LFNG, LHFPL1, LILRA6, LILRB3, LIMD1, LIMK1, LIMS2, LIN9, LIPT1, LMBR1L, LMO1, LMTK2, LONRF2, LOXL2, LPAR5, LPAR6, LPXN, LRATD1, LRFN5, LRP2, LRP3, LRRC20, LRRC47, LRRC58, LRRC7, LRWD1, LSM11, LST1, LTBP1, LTN1, LY6H, LYPD5, LYPLA2, LYRM7, MACF1, MAGEB2, MAGEC1, MAGED1, MAGED2, MAGEE1, MAGI1, MAGI3, MAN2C1, MAP1LC3B, MAP2K2, MAP2K7, MAP3K15, MAP3K8, MAP4K5, MAPK4, MARCKS, MAST1, MBD4, MBD5, MBNL2, MCHR1, MCL1, MCM2, MCM3AP, MCM4, MCMDC2, MCTS1, MDH1B, MDH2, MDK, MECP2, MED6, MEDAG, MET, METTL6, MEX3B, MFNG, MFSD8, MGAT4B, MIDN, MIEF1, MIEF2, MIIP, MKI67, MKRN2, MMADHC, MMD, MME, MMP14, MMP2, MMRN2, MND1, MOAP1, MOB2, MOCS1, MORC3, MORN3, MPDZ, MPHOSPH10, MPST, MRC1, MRE11, MRNIP, MROH7, MRPL10, MRPL12, MRPL20, MRPL41, MRPL49, MRTFA, MRTO4, MS4A6A, MT-ATP6, MT-CYB, MT-ND2, MT-ND5, MT1HL1, MTFR2, MTHFD1, MTIF2, MTMR12, MTMR4, MTMR6, MTR, MTRES1, MTREX, MVD, MXRA7, MXRA8, MYADM, MYBL1, MYCL, MYL11, MYLK, MYO10, MYO16, N4BP2L1, NAA25, NAB1, NACA2, NAGK, NAGLU, NAGPA, NAIF1, NARS2, NAV2, NBEA, NBEAL1, NBL1, NBN, NBPF15, NBR1, NCAPH, NCBP2AS2, NCKAP1L, NCOA6, NDE1, NDNF, NDST3, NDUFA8, NDUFS6, NECAP2, NECTIN3, NEDD1, NEDD8-MDP1, NEFH, NEIL3, NEO1, NEXMIF, NEXN, NFASC, NFAT5, NFATC1, NFE2L3, NFKB1, NFX1, NIPAL3, NKX2-6, NLRP11, NMBR, NME8, NNMT, NNT, NOL10, NOL6, NOP10, NOP56, NOS1AP, NOS3, NPNT, NR1H3, NR6A1, NRBP1, NRBP2, NRIP1, NRSN2, NRTN, NSD2, NT5E, NT5M, NUCB2, NUCLEOLIN, NUDT11, NUDT14, NUF2, NUFIP2, NUMBL, NUP133, NUP35, NUP50, NUP62CL, NUTF2, NWD1, NXF3, NXPE1, NXPE4, OAZ2, ODAD2, ODF2L, OGFOD3, OGG1, OLA1, OLFM3, OR14K1, OR2AG2, OR2C3, OR2M7, OR2S2, OR52W1, ORC2, ORC4, ORC6, OS9, OSTC, OTUD1, OTUD7B, OTX1, OXSM, OXSR1, P2RY8, P4HA2, P4HB, PABPC1, PABPC5, PAFAH1B2, PAFAH1B3, PAK3, PALLD, PAMR1, PAPPA, PARL, PARP2, PARP3, PARP9, PARPBP, PARVG, PAXIP1, PBRM1, PCDH1, PCDH20, PCDHA2, PCED1A, PCLO, PCM1, PCNT, PCOLCE, PCSK7, PCYT2, PDCD2, PDE12, PDE9A, PDGFA, PDHA2, PDLIM1, PDLIM2, PDLIM5, PDSS1, PECAM1, PELI2, PERP, PEX11G, PFDN5, PFKFB2, PGS1, PHC2, PIEZO1, PIGF, PIP5K1A, PISD, PKMYT1, PKNOX1, PLA2G2A, PLA2G6, PLAAT4, PLCB4, PLCE1, PLCXD1, PLD3, PLEC, PLEKHA8, PLEKHF1, PLEKHM2, PLLP, PLOD1, PLXNA1, PMF1-BGLAP, PMM2, PMS1, PNISR, PNMA1, PNN, PNPLA2, PNPT1, POC1A, PODXL, POGK, POLA1, POLB, POLR2B, POLR2C, POLR2D, POLR2G, POLR3D, POLR3K, POMP, POMT2, POP1, POP5, POPDC2, POPDC3, POSTN, POU2F1, PPARA, PPBP, PPEF1, PPIF, PPM1E, PPP1R2, PPP1R3G, PPP2R1B, PPP4C, PPP6C, PPRC1, PRAG1, PRCP, PRDX1, PRDX5, PREX2, PRIM1, PRIMA1, PRIMPOL, PRKAG2, PRKRA, PRMT7, PRND, PROCR, PRP4K, PRPF19, PRPF40B, PRPS2, PRRC2B, PRUNE2, PSMB7, PSMD13, PSMD2, PSMG2, PTCHD1, PTEN, PTGES, PTGES3L, PTGFRN, PTOV1, PTPN2, PTPN9, PTPRE, PTTG1IP, PUS10, PVALB, QSOX2, QTRT2, R3HCC1L, RAB11B, RAB2A, RAB38, RAB3GAP1, RAB42, RAB5C, RAB8B, RABEP2, RABGAP1, RAD1, RAD21, RAD21L1, RAD51D, RAD54L2, RAI2, RALGPS1, RAMAC, RASD2, RASGRP2, RASL11A, RASSF4, RBBP4, RBBP7, RBFOX3, RBM14, RBM27, RBM38, RBP4, RBPMS2, RCAN3, RCN2, RELCH, RELL2, RENBP, RER1, RERE, REXO5, RFLNB, RGS16, RGS22, RGS7BP, RHBDD1, RHBDF2, RHEB, RHOC, RIBC2, RIF1, RILP, RIMS2, RING1, RINL, RNASE2, RNASEH1, RND2, RNF103, RNF14, RNF144A, RNF32, RNPEPL1, ROM1, RPE, RPL11, RPL21, RPL23A, RPL28, RPL35, RPL39, RPP21, RPS10, RPS18, RPS25, RPS27, RPS6KC1, RPTOR, RRAS2, RRM1, RRN3, RSKR, RSPH9, RSPRY1, RTN1, RTN3, RUSC1, RXYLT1, RYBP, RYR3, S100A12, S1PR5, SACM1L, SALL2, SAPCD2, SARAF, SART1, SASH3, SATL1, SBK1, SCAF4, SCML2, SCN3A, SCN8A, SCUBE2, SDCBP, SDF2L1, SDR39U1, SDR42E1, SEC13, SEC22A, SEC31A, SENP7, SEPTIN4, SEPTIN7, SERPINA7, SERPINE2, SERPINF2, SETD1B, SF3A1, SF3B5, SFI1, SFMBT1, SFT2D2, SGCA, SGF29, SGPP1, SH2D2A, SH3BGRL3, SH3BP4, SHISA2, SHROOM2, SIN3A, SIN3B, SINHCAF, SIPA1L3, SIRPD, SIX3, SIX5, SLAMF8, SLC12A9, SLC16A11, SLC16A14, SLC16A9, SLC1A3, SLC1A5, SLC1A6, SLC20A2, SLC22A15, SLC22A23, SLC25A43, SLC25A51, SLC26A8, SLC27A4, SLC2A4, SLC32A1, SLC35A1, SLC35B2, SLC35G1, SLC38A12, SLC38A5, SLC39A11, SLC40A1, SLC47A1, SLC51A, SLC61A1, SLCO1A2, SLCO3A1, SLFNL1, SLITRK4, SLMAP, SLTM, SMAD4, SMARCD1, SMARCD2, SMIM21, SMKR1, SMO, SMPD1, SMTNL2, SNF8, SNN, SNRNP48, SNRPA1, SNX1, SOCS2, SOCS6, SORBS1, SORCS3, SOX11, SOX12, SOX30, SP4, SP9, SPACA5, SPARC, SPARCL1, SPECC1L, SPEG, SPIN4, SPMAP2L, SPON2, SPOPL, SPRING1, SPRY1, SPRYD3, SPSB3, SPTBN2, SPTY2D1, SQSTM1, SRA1, SRF, SRPK1, SRSF2, SSH3, ST13, ST3GAL4, ST6GAL1, STEAP1B, STMN2, STON1-GTF2A1L, STON2, STOX2, STRA8, STX10, STX17, STX6, SUCO, SUGT1, SUN1, SUPT16H, SUSD5, SUZ12, SV2A, SWT1, SYMPK, SYNC, SYNGR2, SYT7, TACR1, TAF2, TAFA4, TAPT1, TASL, TBC1D17, TBC1D22A, TBC1D3B, TBCD, TBKBP1, TBX2, TBX20, TCEAL2, TCEAL4, TCF12, TCF25, TCF7L2, TEAD3, TENT5C, TESMIN, TET1, TET2, TEX10, TEX13B, TEX19, TEX261, TEX29, TFB2M, TFDP2, TFPI2, TGIF2-RAB5IF, TGS1, TH, THAP6, THBD, THUMPD2, TICAM1, TIGD7, TIMCC, TJP2, TLCD3B, TLCD4-RWDD3, TLL2, TLN2, TLR6, TLR7, TLX2, TM2D2, TM6SF1, TM9SF3, TM9SF4, TMA16, TMEM120A, TMEM132A, TMEM147, TMEM163, TMEM165, TMEM170A, TMEM184C, TMEM200B, TMEM201, TMEM212, TMEM217, TMEM219, TMEM252, TMEM31, TMEM33, TMEM39A, TMEM51, TMEM59, TMEM65, TMEM68, TMEM86A, TMEM87B, TMEM92, TMEM97, TMSB15B, TMTC2, TNFRSF10C, TNFRSF10D, TNFRSF18, TNFSF11, TNFSF13B, TNFSF14, TOM1, TP53BP2, TP53I11, TPI1, TPP1, TPPP, TPTE, TRAF3IP3, TRAF5, TRANK1, TRAP1, TRAPPC13, TRAPPC3L, TRDN, TRIM28, TRIM36, TRIM5, TRIOBP, TRIP10, TRMT61B, TRNAU1AP, TRPC4, TSHB, TSKS, TSKU, TSLIG3A, TSNAX, TSPAN16, TSPAN17, TSPAN2, TSPO, TSPOAP1, TSR3, TSSK3, TSSK4, TTC21A, TTC8, TTI1, TTLL12, TTPA, TTPAL, TUBA3E, TUBA4A, TUBE1, TUBG2, TUBGCP3, TUBGCP4, TUBGCP5, TWIST1, TXNDC12, TXNDC16, TXNIP, TXNRD1, TYMP, TYMS, UBA3, UBE2D4, UBE2QL1, UBE3A, UBE3D, UBN2, UBQLN4, UBR3, UBR7, UBXN10, UBXN7, UCHL5, UCK1, ULBP3, UPF3B, UPK3BL1, URB1, UROS, USB1, USP21, USP28, USP30, USP31, USP34, USP36, USP43, UTRN, UXS1, VAMP3, VANGL1, VARS1, VASN, VAT1, VAT1L, VAX1, VAX2, VDAC3, VDR, VGLL3, VIPR1, VIPR2, VKORC1, VKORC1L1, VMP1, VPS25, VPS37A, VPS37B, VPS50, VPS54, VSIG4, VSIR, WASL, WBP11, WDFY3, WDR31, WDR36, WDR4, WDR48, WDR6, WDR82, WDR87, WDR88, WFDC2, WHAMM, WIPF2, WRN, WT1, XKR7, XKR8, XPA, XPC, XPO1, YEATS2, YIPF4, YJEFN3, YJU2B, ZBED6, ZBTB20, ZBTB41, ZC3H8, ZCCHC18, ZDHHC19, ZDHHC22, ZDHHC24, ZFAND1, ZFAND2A, ZFAND4, ZFAND5, ZFHX3, ZFP3, ZFP30, ZFP36L2, ZFP64, ZFYVE21, ZFYVE27, ZHX1-C8orf76, ZKSCAN7, ZMYND10, ZNF117, ZNF14, ZNF143, ZNF148, ZNF181, ZNF197, ZNF248, ZNF25, ZNF266, ZNF268, ZNF285, ZNF333, ZNF337, ZNF343, ZNF354C, ZNF417, ZNF438, ZNF491, ZNF511, ZNF517, ZNF518B, ZNF525, ZNF530, ZNF540, ZNF548, ZNF558, ZNF564, ZNF572, ZNF592, ZNF607, ZNF611, ZNF619, ZNF627, ZNF628, ZNF641, ZNF700, ZNF711, ZNF724, ZNF727, ZNF738, ZNF76, ZNF763, ZNF774, ZNF829, ZNF835, ZNF839, ZNF84, ZNF860, ZNF862, ZNF91, ZNF98, ZNRF2, ZPLD1, ZRANB3, ZSCAN29, ZSCAN32, ZSWIM5, ZXDA, ZXDB
Column: aging-14-203807-s003.xlsx-Sheet1-Unnamed_2
Caption: m6A modification clusters using the “limma” package and took the intersection (Figure 5A and **Supplementary Table 4**)

Paper: PMC8791212 (part 1 of 10)
